Paper: PMC6499453
Source: Rummagene, which extracts columns of genes from supplementary tables. Genes are given as human symbols even where the study used another organism, and not in the table's order.

Column: bsr-39-bsr20190100.nxml--Correlated_gene
Caption: positively correlated with MICB, BCL3, TRIM47, SLC43A3, TAGLN2, OSTF1, KRT16, FAM111B, EBP, and NQO1 (**Table 1**)  Coexpression genes of SFN in ovarian cancerMICBBCL3TRIM47SLC43A3TAGLN2OSTF1KRT16FAM111BEBPNQO1
Genes (10): KRT16 EBP TAGLN2 NQO1 MICB FAM111B OSTF1 TRIM47 SLC43A3 BCL3
